Paper: PMC10933280
Source: Rummagene, which extracts columns of genes from supplementary tables. Genes are given as human symbols even where the study used another organism, and not in the table's order.

Column: 41598_2024_56163_MOESM2_ESM.xlsx-human_granule_protein_IDs-Genes
Genes (662): A1BG, ABCA13, ABI1, ABRACL, ACAA1, ACAP1, ACLY, ACOT13, ACOX1, ACSL1, ACTBL2, ACTR10, ACTR1A, ACTR1B, ACTR2, ACTR3, ADAM10, ADAM8, ADGRE5, ADGRG3, ADRM1, ADSL, AGA, AGL, AGPS, AGTPBP1, AGTRAP, AHCY, AIF1, AKR7A2, ALAD, ALDH16A1, ALDH3A2, ALDH9A1, ALDOA, ALDOC, ALOX5, AMPD3, ANKRD44, ANO6, ANP32B, ANPEP, ANTXR2, ANXA1, ANXA11, ANXA4, ANXA5, ANXA7, AP1G1, AP1M1, AP1S2, AP2A2, AP2B1, AP2M1, AP3D1, APAF1, APEH, APOBR, APRT, ARCN1, ARF4, ARF5, ARG1, ARHGAP1, ARHGDIA, ARHGDIB, ARL8A, ARL8B, ARMC8, ARPC1B, ARPC2, ARPC5, ARPC5L, ARRB2, ARSA, ARSB, ASAH1, ATG7, ATP11A, ATP11B, ATP6AP1, ATP6AP2, ATP6V0A1, ATP6V0C, ATP6V0D1, ATP6V1A, ATP6V1B2, ATP6V1D, ATP6V1E1, ATP6V1F, ATP6V1G1, ATP6V1H, ATP8A1, ATP8B4, AZU1, B2M, B3GNT8, B4GALT1, BAX, BID, BIN2, BLMH, BPI, BRI3, BST1, C3, C3AR1, CA4, CAB39, CAMP, CAND1, CANT1, CAP1, CAPN1, CAPZA1, CAPZA2, CAPZB, CAT, CCT2, CCT3, CCT4, CCT5, CCT6A, CCT7, CCT8, CD14, CD177, CD300A, CD33, CD47, CD55, CD59, CD63, CD93, CDA, CDC50A, CEACAM6, CEACAM8, CFP, CHI3L1, CHIT1, CIB1, CISD1, CKAP4, CLEC12A, CLEC4D, CLEC5A, CLIC1, CMPK1, CNN2, COMMD3, COMMD9, COPA, COPB1, COPB2, COPG1, COPS3, COTL1, COX6B1, COX6C, COXFA4, CPNE1, CPNE3, CPPED1, CR1, CRACR2A, CREG1, CRISP3, CRISPLD2, CSNK2A1, CSNK2B, CSTA, CSTB, CTBS, CTSA, CTSB, CTSC, CTSD, CTSG, CTSH, CTSS, CTSZ, CYB5R1, CYB5R3, CYBA, CYBB, CYCS, CYFIP2, DCTN2, DCXR, DDOST, DDT, DDX3X, DEFA1, DEFA4, DEGS1, DEK, DERA, DGAT1, DNAJC13, DNAJC3, DNAJC5, DNM2, DOCK2, DOK3, DPP7, DSP, DYNC1H1, DYNC1LI1, DYNLL1, DYNLRB1, DYNLT1, EEF1A1, EEF1E1, EEF1G, EEF2, EFHD2, EIF3A, EIF3E, EIF3F, EIF3K, EIF3L, EIF3M, EIF4A1, EIF6, ELANE, ELMO1, ENO1, ENPP4, EPX, ERP44, ETFB, EVI2B, EXOC6, FABP5, FAF2, FAM162A, FARSA, FARSB, FCAR, FCER1G, FCGR3B, FCGRT, FCN1, FERMT3, FGL2, FKBP1A, FLII, FLNA, FPR1, FPR2, FRYL, FTH1, FTL, FUCA1, FUCA2, G6PD, GALNS, GAPDH, GCA, GDI2, GGH, GHDC, GLA, GLB1, GLRX, GM2A, GMFG, GMIP, GNA13, GNAQ, GNPAT, GNS, GOLGA7, GPR84, GRN, GSDMD, GSTK1, GSTO1, GSTP1, GUSB, GYG1, GYS1, HBB, HEBP2, HECTD3, HEXA, HEXB, HGSNAT, HK3, HMGB1, HMGB2, HNRNPA2B1, HNRNPK, HNRNPU, HP, HSD17B4, HSDL2, HSP90AA1, HSP90AB1, HUWE1, HVCN1, HYOU1, IDH1, IGF2R, ILF2, IMPDH1, IMPDH2, IST1, ITGAL, ITGAM, ITGAX, ITGB2, ITM2B, KCNAB2, KPNA4, KPNB1, LAMP1, LAMTOR1, LAMTOR2, LAMTOR3, LCN2, LCP1, LDHA, LDHB, LGALS3, LILRB2, LIPE, LMNB1, LNPEP, LPCAT1, LRG1, LRRK2, LTA4H, LTF, LYPLA1, LYZ, MAGT1, MAN2B1, MANBA, MAPK1, MAPK14, MCEMP1, MCU, MDH1, MGAM, MGAT1, MGST1, MGST3, MICU1, MICU2, MLEC, MME, MMP25, MMP8, MMP9, MNDA, MOGS, MOSPD2, MPO, MPST, MS4A3, MSRA, MT-CO2, MTPN, MVP, MYADM, MYH9, MYO18A, NACA, NADK, NAMPT, NAPA, NAPRT, NBEAL2, NCF1, NCF4, NCKAP1L, NCSTN, NDUFA11, NDUFA12, NDUFA13, NDUFA5, NDUFA8, NDUFB1, NDUFB10, NDUFB3, NDUFB4, NDUFB7, NDUFB9, NDUFS5, NFKB1, NHLRC3, NIPSNAP3A, NIT1, NIT2, NLRX1, NME1, NME2, NPC2, NRAS, NT5C2, NUCLEOLIN, OGFR, OLFM4, OLR1, ORM2, OSCAR, OSTC, OSTF1, PA2G4, PADI2, PADI4, PAFAH1B2, PAICS, PARK7, PARVG, PCBP1, PCMT1, PDAP1, PDCD10, PDCD6, PDXK, PEBP1, PEX11B, PFKL, PFN1, PGAM1, PGD, PGK1, PGLYRP1, PGM1, PGM2, PGRMC1, PHB1, PHB2, PHKA2, PHKB, PIGS, PKM, PLAU, PLAUR, PLBD1, PLCB2, PLD1, PLEKHO2, PLIN3, PLP2, PLSCR1, PLXNC1, PNP, PPBP, PPIA, PPIE, PPP1CA, PPP1CB, PPP1R3D, PPP1R7, PPP2R1A, PPP2R5A, PRCP, PRDX4, PRDX6, PRG2, PRG3, PRKACA, PRKAR1A, PRKCD, PRKDC, PRPS1, PRPS2, PRPSAP1, PRPSAP2, PRTN3, PSAP, PSMA1, PSMA3, PSMA4, PSMA5, PSMA6, PSMA7, PSMB1, PSMB10, PSMB2, PSMB4, PSMB5, PSMB6, PSMB7, PSMB8, PSMC1, PSMC2, PSMC3, PSMC4, PSMC5, PSMC6, PSMD1, PSMD11, PSMD12, PSMD13, PSMD14, PSMD2, PSMD3, PSMD4, PSMD6, PSMD7, PSME1, PSME2, PSTPIP2, PTPN6, PTPRC, PTPRJ, PTX3, PYGB, PYGL, QPCT, QSOX1, RAB11B, RAB11FIP1, RAB14, RAB27A, RAB37, RAB3D, RAB43, RAB44, RAB5C, RALGAPB, RAN, RAP2B, RASGRP2, RETN, RIN3, RMDN1, RNASE2, RNASE3, RNASET2, RNH1, RUVBL1, RUVBL2, S100A11, S100A12, S100A4, S100A8, S100A9, S100P, SAMHD1, SAMM50, SCAMP2, SCCPDH, SCP2, SDR39U1, SEMA4A, SERINC1, SERPINA3, SERPINB10, SERPINB6, SF3A1, SFXN1, SH3BGRL, SH3BGRL3, SIGLEC14, SIGLEC5, SIGLEC9, SKIC8, SLC15A4, SLC27A2, SLC2A3, SLC2A5, SLC44A2, SLCO4C1, SLPI, SNAP23, SNAP29, SNRPD1, SNRPD2, SNRPE, SNRPF, SORL1, SPI1, SPRYD4, SRP14, SRP9, SRSF7, STEAP4, STK10, STOM, STOML2, STT3A, STX11, STX7, STXBP2, SUN2, SURF4, SVIP, SYNGR1, SYNGR2, SYPL1, TAGLN2, TALDO1, TAPBP, TARM1, TBC1D10C, TCIRG1, TCN1, THEM6, TIMP2, TIPE2, TKT, TLN1, TLR2, TLR8, TMC6, TMEM50B, TMEM63A, TMT1A, TNFAIP6, TOLLIP, TOM1, TPD52L2, TPI1, TPP1, TPP2, TRAPPC1, TSN, TSNAX, TSPAN14, TST, TUBB, TUBG1, TXN, TYMP, UBA1, UBE2L3, UBE2N, UBR4, UGP2, UNC13D, UNC93B1, UQCR10, UQCRB, UQCRQ, UTRN, VAMP3, VAMP7, VAMP8, VAPA, VASP, VAT1, VCL, VCP, VIM, VNN1, VNN2, VPS26A, VPS29, VPS35, WASF2, XRCC5, XRCC6, YBX1, YWHAE, YWHAG, ZZEF1
